Paper: PMC12723928
Gene lists read by software from the paper's tables and supplementary files (Rummagene). Names were converted to human gene symbols, whatever the organism studied; row order is not kept.

Column: 13059_2025_3923_MOESM2_ESM.xlsx-9-mers_1_k-Gene
Genes (912): A2M ABCA1 ABCB6 ABCD1 ABCG1 ABI1 ABI3BP ABL1 ACTR1B ADAP1 ADGRF5 ADH4 ADPRS ADRA1B AFF4 AGL AHCYL2 AHNAK AJUBA AKAP17A AKT2 ALG12 ALG8 ALKBH4 ALKBH5 ALOX5 AMBRA1 AMPD2 ANAPC7 ANGPTL2 ANK2 ANKRD12 ANO6 ANP32A ANXA11 AOC1 AP1G2 AP2A1 AP2B1 AP4S1 AP5B1 APEX2 APOC1 ARFGAP3 ARHGAP21 ARHGAP35 ARHGAP45 ARHGEF15 ARHGEF2 ARHGEF39 ARRB1 ARSA ASMTL ATAD2 ATF6B ATG4B ATM ATN1 ATP11B ATP12A ATP2B2 ATP5MJ ATP6AP1 ATP8B1 ATP9A AURKAIP1 AXIN2 B4GALT1 BAZ1A BAZ2A BBS2 BBS4 BCL2L1 BCL9L BCOR BICRA BIRC3 BNIP2 BOD1L1 BRD2 BRPF1 BUB1 C11orf96 C19orf47 C1QC C1RL CA4 CAB39 CADPS2 CAMKK2 CAMLG CAMSAP2 CAND1 CAPN2 CASD1 CASP9 CAST CAV1 CCDC125 CCNE1 CCT5 CD59 CD74 CDC16 CDC42BPA CDC42SE1 CDC5L CDC73 CDHR2 CDK11B CDK14 CDK6 CDK9 CDKAL1 CDKN2D CEBPZ CEP120 CEP131 CEP192 CFAP298-TCP10L CFTR CHD1 CHD3 CHL1 CHMP7 CHST8 CIITA CKAP5 CLASP1 CLPB CLPTM1L CLTC CMKLR1 CNOT1 CNOT11 COG1 COG5 COL10A1 COL6A2 COL6A3 COMTD1 COPE COPG1 COPS4 COPZ1 CORO1A CPA3 CPLANE1 CPNE3 CPS1 CPSF3 CPSF6 CREBRF CRNKL1 CROT CRTAP CRY1 CRYBG1 CSDE1 CSRNP1 CST3 CTSC CUL3 CUL7 CXCR6 CYB5D2 CYBC1 CYCS CYFIP1 DAPK2 DBNDD2 DCTN2 DCUN1D4 DDX24 DDX27 DDX3X DDX6 DDX60 DELE1 DEPP1 DGAT1 DHX30 DHX9 DIAPH1 DIAPH3 DICER1 DLC1 DMTF1 DMTN DMXL1 DMXL2 DNAAF5 DNAJC10 DNAJC5 DNM1L DOCK1 DOCK6 DOCK9 DOP1A DPEP3 DPY19L4 DUT DVL1 DYNC1H1 DYNC2I1 E4F1 ECE1 ECH1 ECHDC1 EEF1A1 EEF1AKMT3 EFNA5 EFS EHBP1L1 EHD2 EHMT2 EIF2AK4 EIF2B5 EIF3B EIF3CL EIF3F EIF3M EIF4ENIF1 EIF4G1 EIF4G2 EIF5 ELF2 ELN ELOC ENO2 ENTPD3 EP300 EPS15 ERAP1 ERAP2 ERF ERICH1 ESD ESRP1 ETV4 EVA1C EVI5L EXOC2 EXOC4 EXOC6 EXOC6B EXOC8 EXOSC3 EXOSC4 EXTL3 EZR F8A2 FAM120C FAM171A1 FAM220A FANCG FARP1 FAT1 FBH1 FBXO11 FCN3 FDFT1 FEM1B FERMT2 FGD4 FIRRM FKBP15 FLNA FLNC FN1 FNTA FOXB1 FPR1 FRAS1 FRMD8 FRY FUT2 FUT8 FXR2 FZD10 GALNT10 GBP4 GCLM GCOM1 GFPT1 GIMAP8 GMNN GNAS GNB1 GNB1L GNG11 GOLGA3 GPAA1 GPATCH11 GPNMB GPR160 GPRC5B GRAMD1B GRAP GRB10 GRK5 GSN GTF2IRD2B GTF3C1 GZF1 H3-3B HDAC7 HEATR1 HEBP1 HECTD1 HECTD4 HELZ HERC2 HES1 HIF1A HINT3 HIPK3 HLA-DOA HLA-E HNRNPM HOMEZ HPCAL1 HSP90AA1 HSP90AB1 HSPA1B HTT HYDIN IARS1 ICAM1 IDH2 IFI27 IFNGR2 IFRD2 IGF1R IGHMBP2 IGLL5 IKZF5 IL10RA IL17RA ILDR1 INF2 INTS1 IPO8 IPO9 IST1 ITCH ITGAM ITGB7 ITM2B ITPK1 KAT6B KCNAB2 KCTD1 KCTD12 KDM4A KDM5A KDM5B KDM5D KHDRBS1 KIAA1586 KIAA1671 KIF13A KIF2C KIF5A KITLG KLHL13 KLHL24 KLHL27 KLHL36 KLHL42 KLHL5 KMO KMT2A KMT2C KMT2E KRT1 KRT18 KRTCAP2 LAMC3 LANCL1 LDHA LEMD2 LEPR LGALS3 LIPA LLGL2 LMCD1 LNX2 LOXL2 LPCAT2 LRP1 LRPAP1 LRRN4 LTA4H LTC4S LY75-CD302 LYL1 LYST LZTR1 MAB21L4 MACF1 MAGED1 MAGOHB MANEA MAP2K3 MAP2K7 MAP3K1 MAP3K11 MAP4 MAPK12 MAPK6 MAPKAPK2 MARCHF6 MARK2 MAST2 MATR3 MCMBP MED12 MED13 MED16 MED24 MEFV METTL8 MEX3B MEX3D MFAP4 MFNG MICU1 MIDN MKI67 MKNK1 MKNK2 MKRN2 MLH1 MLLT3 MLPH MON2 MOXD1 MPEG1 MPP7 MRC1 MRFAP1 MRPL35 MRPS34 MS4A2 MTA1 MTDH MTG1 MTLN MTM1 MTMR3 MTMR6 MTMR8 MTR MTREX MTUS1 MUC16 MX2 MYH10 MYH7B MYL12A MYO19 MYO1B MYO1C MYO1D MYO5A NADSYN1 NAP1L1 NAPB NASP NBAS NCAPD2 NCKAP5L NCKIPSD NCLN NCOA2 NDUFA6 NECAP1 NEK1 NEK4 NEK9 NEMF NEMP1 NEU1 NEURL1B NF1 NFATC1 NFIX NGDN NIBAN2 NIPBL NMI NOB1 NOP2 NPC1 NR2C2 NSA2 NSUN2 NT5C2 NT5DC2 NTAQ1 NUMB NUP155 NUP160 NUP188 NUP85 NVL NXF1 NXT2 OAS3 OBSL1 OPA1 ORAI1 ORC5 OS9 OSBPL3 OSGEPL1 OSMR OSTM1 OTUB1 P2RX4 PARP12 PARP14 PASK PATL1 PAWR PAX9 PAXX PCDH12 PCED1B PCMTD1 PCNX1 PCSK1 PCYOX1 PCYT1A PDCD6IP PDE4B PDE6B PDK3 PDLIM1 PDLIM7 PDS5B PEG3 PELO PEX14 PGD PHF8 PHIP PHYH PIEZO1 PIGK PIGN PIGS PIK3C2G PIK3R6 PKN2 PKP2 PLBD2 PLCB4 PLCG2 PLCL1 PLD2 PLEC PLEKHA7 PLEKHG1 PLEKHG3 PLEKHM3 PLEKHO2 PLIN2 PLIN3 PLPP2 PLRG1 PLS3 PLXNA3 PNPLA2 POGK POLD3 POLDIP2 POLE3 POLH POLR2B POMT1 POTEF POU2AF1 POU2F1 PPFIBP1 PPIB PPIL4 PPM1L PPP1R16B PPP1R18 PPP2R1A PPP2R5D PPP6R1 PPT1 PRCC PRDM2 PREB PRIM1 PRKDC PRKRA PRMT1 PRMT7 PRPF39 PRPF8 PRPS2 PRRC2C PRUNE2 PRXL2C PSD4 PSMB3 PSMC1 PSMC4 PTCHD1 PTEN PTGIS PTGR1 PTPN1 PTPN23 PTPRA PTPRF PTPRG PTPRK RAB32 RAB40C RAC1 RAD18 RALGAPA2 RANBP6 RASGRP3 RASSF5 RAVER1 RBM42 RBM7 RBMS2 RBPJ RBSN RBX1 RCC2 RCOR1 RDH10 REEP3 RELA REPS2 RETREG2 RFT1 RIC1 RIPK1 RIPOR1 RIPOR2 RMC1 RNF121 RNF14 RNF213 RP2 RPF2 RPL17-C18orf32 RPL28 RPL4 RPL7A RPN2 RPS24 RPS6KA5 RPS9 RRBP1 RRM1 RRN3 RRP1 RRP1B RSL1D1 RSRC2 RTF1 RTL8C S100A14 S1PR1 SACM1L SAMD9L SAP30BP SARDH SART1 SART3 SBF2 SBNO2 SC5D SCAF11 SCIN SCN3A SCNN1B SCPEP1 SDC4 SDCBP SDHB SEC13 SEC16A SEC23A SEC23B SEC62 SECISBP2L SEL1L3 SELENOM SENP2 SEPTIN6 SERPINH1 SESTD1 SETD1A SF1 SFT2D2 SFTPB SFTPD SFXN5 SGTA SH3BP5 SH3D19 SH3YL1 SHANK3 SHMT2 SHPK SIGLEC1 SIPA1L3 SKI SKIC3 SKIC8 SLC10A7 SLC12A9 SLC2A5 SLC30A5 SLC34A2 SLC35D1 SLC37A2 SLC38A2 SLC39A11 SLC40A1 SLC67A1 SLC9A8 SMARCA2 SMARCA5 SMARCD2 SMC6 SND1 SNRNP200 SNTB2 SNX15 SNX9 SON SORBS2 SORD SORT1 SOX12 SP100 SPAST SPATA17 SPATA31H1 SPDEF SPEN SPG21 SPIRE1 SPOPL SPRYD7 SPSB1 SPTAN1 SPTB SPTBN1 SPTLC1 SRA1 SRBD1 SRCAP SRP54 SRSF11 SSTR1 STAG2 STAT1 STK24 STMN1 SUN1 SUPT16H SURF1 SYNE1 SYNE2 SYNE3 SYNJ2BP-COX16 SYNRG SYVN1 TACC1 TASOR2 TBC1D9 TBX1 TBXAS1 TCEANC TDRD7 TEFM TGFB3 THAP11 THEMIS2 TIE1 TIMP3 TIPARP TKT TLE3 TLN1 TLR2 TLR5 TMBIM6 TMC4 TMEM108 TMEM131 TMEM156 TMEM176B TMEM185B TMEM214 TMEM33 TMEM70 TMSB4X TMT1A TMTC2 TNFAIP2 TNFRSF12A TNS2 TOB1 TOGARAM1 TOM1 TOR1AIP2 TOR3A TP53BP1 TPBG TPSAB1 TRAF3IP2 TRAPPC1 TRAPPC10 TRAPPC2L TRAPPC8 TRIM39-RPP21 TRIO TRO TRPC4AP TRRAP TSPAN3 TSPYL2 TSR1 TSTD1 TTC12 TTC39C TTLL7 TUBA1C TUBGCP3 TYK2 UAP1 UBA1 UBE2J1 UBE2R2 UBE3A UBR3 UEVLD UFL1 UNC13B USF2 USP24 USP32 USP4 USP7 USP9Y UTP25 UTRN UVSSA VANGL2 VARS2 VCAN VCPKMT VDR VGLL4 VIM VPS13D VPS18 VPS50 VSIG1 VSIG4 VWF WARS1 WDCP WDFY3 WDFY4 WDR11 WDR26 WDR36 WDR83OS WRN XBP1 XPO1 XRCC6 XRN1 YIPF1 YTHDC1 YWHAE ZBTB11 ZBTB5 ZBTB6 ZFP36 ZFPM2 ZFR ZKSCAN5 ZMIZ1 ZMYM1 ZNF217 ZNF236 ZNF292 ZNF417 ZNF449 ZNF592 ZNF749 ZNFX1 ZSCAN18 ZXDC ZYX

Column: 13059_2025_3923_MOESM4_ESM.xlsx-final_tumor_antigens_PQM-Gene; 13059_2025_3923_MOESM4_ESM.xlsx-final_tumor_antigens_BQ-Gene
Genes (13): BRDT CIC DAZ1 HUWE1 IGF2BP1 INSL4 KCNU1 KRAS MAGEA3 MAGEA6 OR10G2 TPX2 WDR72

Column: 13059_2025_3923_MOESM5_ESM.xlsx-PepQueryMHC-Gene_name; 13059_2025_3923_MOESM6_ESM.xlsx-PepQueryMHC-Gene_name
Genes (178): ABHD6 ACSBG1 ACSL1 ACSL4 ACTL6A ADARB2 ANKRD31 APLF APOL6 ARFGEF2 ARHGAP12 ARSG ASTN2 ATPAF1 BICD1 CCDC7 CD46 CDHR3 CDK13 CDK19 CGGBP1 CHCHD3 CHRFAM7A CHRNA7 CNP CNST CREM CRTC3 CTH CUL4B CYP3A5 DDX18 DECR1 DENND4C DGKH DIS3L2 DOCK8 DROSHA EDARADD EEA1 EGLN3 ENO1 ENTPD1 EPHA6 EPS15 ERBIN ERC1 ERP44 FAM234B FAM241A FARS2 FBXL15 FBXL3 FER FERRY3 FRYL FSD1L GCH1 GOLIM4 GPHRA GRID1 GRK3 GTF2E1 GTPBP10 HACD4 HIF1A HPSE2 HSD17B7 HSPA14 ICMT ISCA1 KIF18A KPNA5 LAS1L LPXN LYST MESD METAP1 METTL15 METTL5 MLLT3 MRGPRX3 MRPS31 MRPS5 MYO5B NAALAD2 NEIL2 NELFA NEMP1 NETO2 NFATC3 NIBAN1 NIPAL2 NNT NOL8 OSGIN2 PACS1 PARM1 PGAP1 PHKB POLR2D POLR2L POTEA PPIP5K2 PRRC2C PSMD4 PWP1 QTGAL RAD51B RARS2 REL RFC1 RICTOR RPL23 RSF1 RSRC1 SCFD2 SCLT1 SCMH1 SCN3A SDHAF3 SF3A3 SIRT5 SKA3 SLC1A1 SLC9D1 SORD SP140 SPAG1 SPAG16 SPAG6 SPATA2 SPATS2L SPC25 SRPK2 SRSF5 ST6GAL1 STK3 STXBP4 SVBP SYMPK TBC1D7 TBC1D8 TBXAS1 TEX10 TEX9 THAP6 TMCO1 TMEM106B TPO TRAPPC2 TRIM5 TRMT10B TTC17 TTC5 UACA UBR3 VAMP7 VGLL4 VPS13C VRK1 VWA8 WASF3 WDPCP WDR41 XKR6 XRCC4 XRRA1 ZFAND4 ZGRF1 ZNF3 ZNF618 ZNF66 ZNF718 ZNF782 ZNF800 ZRANB3 ZSCAN32

Column: 13059_2025_3923_MOESM5_ESM.xlsx-BamQuery-Gene_name; 13059_2025_3923_MOESM6_ESM.xlsx-BamQuery-Gene_name
Genes (62): ACTL6A ANKRD31 CCDC7 CDK19 CYP3A5 DDX18 DGKH DIS3L2 DPYD DROSHA EEA1 ENO1 ENTPD1 ERC1 FBXL15 FBXL3 FERRY3 FHIT FRYL GCH1 GPHRA GRK3 KPNA5 NEIL2 NEMP1 NETO2 NFATC3 NIPAL2 NOL8 OSGIN2 PARM1 POLR2L PPIP5K2 PSMD4 PWP1 QTGAL RAD51B RARS2 REL RICTOR RSF1 SCLT1 SDHAF3 SLC9D1 SP140 SPATA2 SRSF5 TBC1D7 TMEM106B TRAPPC2 TRMT10B TTC17 VWA8 WDPCP WDR41 XKR6 XRRA1 ZGRF1 ZNF3 ZNF66 ZNF718 ZRANB3

Column: 13059_2025_3923_MOESM5_ESM.xlsx-Top_annotation-PepQueryMHC_Gene_name; 13059_2025_3923_MOESM6_ESM.xlsx-Top_annotation-PepQueryMHC_Gene_name
Genes (12): CHRNA7 DROSHA ENO1 FBXL15 GCH1 NEIL2 POLR2L RARS2 SPATA2 SRSF5 TBC1D7 ZNF3

Column: 13059_2025_3923_MOESM5_ESM.xlsx-Top_annotation-BamQuery_Gene_name; 13059_2025_3923_MOESM6_ESM.xlsx-Top_annotation-BamQuery_Gene_name
Genes (11): DROSHA ENO1 FBXL15 GCH1 NEIL2 POLR2L RARS2 SPATA2 SRSF5 TBC1D7 ZNF3
